Gene lists read by software from the paper's tables and supplementary files (Rummagene). Names were converted to human gene symbols, whatever the organism studied; row order is not kept.

Genes (12): CBY1, SDC4, TBC1D25, PDGFB, TTC39A, WFDC2, ABCG1, CLPTM1, CAMSAP1, APOL6, FXYD2, FOXJ2
Column: cmar-11-2363.nxml--Gene_name
Caption: genes were differentially expressed with the same trends (upregulated or downregulated), as shown in **Table 7**  Validation of microarray results for three randomly chosen genes by qRT-PCRABCG10.5 Gy2.0 GyAPOL6LY6G5C

Paper: PMC6434914
